Paper: PMC8011092
Source: Rummagene, which extracts columns of genes from supplementary tables. Genes are given as human symbols even where the study used another organism, and not in the table's order.

Column: 12920_2021_Article_946.nxml--Gene
Caption: SD. In total, we obtained a mean value of 68,947 variants per sample (Fig. **1**)  (a/b) Whole exome sequencing (WES) was performed in 16 individuals with SUD. The age of the individuals at the SUD event and the eleven potentially causative variants after stringent filtering process, name of the gene, OMIM, Reference Sequence (NM_number) of the gene, variant, amino acid (AA) change, variant type (splice_donor, splice_acceptor, missense), human phenotype ontology (HPO) match, population frequency (GnomAD), Single Nucleotide Polymorphism database number (dbSNP), MetaLR logistic regression (LR)-based score (MetaLrRank), ACMG criteria and classification are listed. Evidence of pathogenicity of each variant was shown. Pathogenic criteria: PVS1 (very strong), PM2 (moderate), PS3 (strong), PP3, PP4 (supporting). Evidence of benign impact: BS1 (strong). The variants were deposited and made publicly available at LOVD v.3.0 (Leiden Open Variation Database), LOVD variant link is listedDSG2UPB1SCN4ARYR2SCN8AAKAP9SCN5ADTNARAF1RBM20CTNNA3KCNA5
Genes (12): AKAP9 CTNNA3 DSG2 DTNA KCNA5 RAF1 RBM20 RYR2 SCN4A SCN5A SCN8A UPB1
